Paper: PMC5593094
Source: Rummagene, which extracts columns of genes from supplementary tables. Genes are given as human symbols even where the study used another organism, and not in the table's order.

Column: jrd-63-425.nxml--Gene
Caption: Quantitative real-time PCR of target genes (**Table 1**)  Primers used in real-time PCRB-actinISG15OAS1MX2STAT1IFNAR1IFNAR2PTGESNFKB2NFKBIATNFAIL1BTGFB1IL10IL17
Genes (14): IL10, NFKB2, PTGES, ISG15, TNF, NFKBIA, IFNAR1, STAT1, TGFB1, IL1B, IFNAR2, IL17A, OAS1, MX2
